Source: Rummagene, which extracts columns of genes from supplementary tables. Genes are given as human symbols even where the study used another organism, and not in the table's order.

Genes (221): ACKR1 ACP6 ADGRG7 ADRA2C AKAP17A ALDOA ANKRA2 ARHGAP27 ARHGAP42 ARIH1 ASS1 B3GAT1 BACE1 BCAS4 BLOC1S6 BRINP2 C12orf42 C21orf58 C8orf88 CACNA1E CACNB2 CAPN8 CARNS1 CCAR1 CCDC102B CCDC200 CCKBR CCNY CD300LD CFAP418 CFAP54 CHD1L CHD7 CHSY1 CHURC1-FNTB CISH COL15A1 COPRS COQ8A COX5A CPM CRABP2 CREB3L1 CRISP2 CRMP1 CRY2 CUEDC1 CWH43 CYP2B6 DAP DDRGK1 DEGS1 DLG2 DLG5 DNAAF5 DNAJC24 DYNLRB2 E2F6 EGR3 ELMO1 ELN ELOVL6 EMSY EPPK1 EPRS1 EPS15L1 ERGIC3 F13A1 FAM78B FBLL1 FFAR4 FIBIN FKBP4 FLII FNDC3B GABRR3 GALNT17 GALNT4 GHDC GPER1 GPR137B GRHL2 H2BC12L HAPLN2 ICOSLG IQSEC3 ITGA8 ITGA9 ITPKA JADE1 KCNIP1 KCNJ18 KCNK9 KCTD10 KHDRBS3 KIF2B KIF4B KLF10 KMO KRT37 KRT5 KRTAP27-1 LHX5 LRMDA LUZP2 MAN2B2 MAP1LC3A MAPK8IP3 MAPRE2 MARCHF1 MCCC2 MEF2A MMD MMEL1 MREG MS4A10 MSX2 MUC6 MUCL1 MYO7A MYOF NAPRT NEDD1 NEK7 NELL1 NEUROG1 NKAIN3 NLRC3 NME2 NPAS3 NRGN NTNG2 NUFIP2 NUP210 NXPE2 ODF1 OPCML OR1Q1 OR4A47 OSBPL2 PAPPA2 PARD6B PCDH15 PDE2A PDE4D PDHX PHACTR3 PHF19 PID1 PIK3C2B PLEKHG4B POFUT3 PRDM11 PRMT2 PYCR3 RAB11FIP4 RAPGEF4 RARA RBFOX1 RBM18 REV1 RHOBTB2 RIMBP2 RND2 S100G SARDH SCGB1C1 SDK2 SENP2 SFSWAP SGCD SGK2 SGSH SIM1 SLC1A2 SLC38A10 SLC46A2 SLC48A1 SLC6A15 SNAP25 SOX17 SP4 SP6 SPC24 SPINK1 SSH2 SUGCT SURF4 SYT11 SYT13 TAOK1 TEX14 THBS1 THSD4 TLX3 TMED5 TMEM101 TMEM63A TOX TP53TG3F TPM3 TPRG1 TRAF3 TRAPPC6B TRPC6 TRPS1 TSEN15 TSLIG3B TSPAN18 TXN USP50 VSTM2A VWCE VXN WNT11 YPEL4 ZBTB10 ZFYVE16 ZNF469 ZNF678 ZNF716
Column: aaz7249_Data_file_S2.xlsx-duplicate_genes_kept-RING1B_HD; aaz7249_Data_file_S2.xlsx-duplicate_genes_kept-ERa_HD
Caption: aaz7249_Data_file_S2.xlsx

Genes (2177): A4GALT AATF ABCA12 ABCA2 ABCA3 ABCA4 ABCC11 ABCC9 ABCD3 ABHD11 ABHD12 ABI3BP ABLIM3 ABTB2 ACBD6 ACER2 ACOT11 ACOT4 ACOX2 ACP3 ACSS1 ACTB ACTL7B ACTN1 ACTR1A ACTR6 ADAMTS15 ADAMTS17 ADAMTS4 ADAMTS5 ADAMTSL3 ADAMTSL5 ADCY1 ADCY9 ADGRA2 ADGRB1 ADGRF5 ADGRL1 ADGRL4 ADIPOQ ADRA2A ADRA2C ADSS2 AFDN AFF3 AFF4 AGA AGBL2 AGR3 AGTR2 AHCY AHNAK AIF1L AK2 AKAP13 AKAP6 AKT1 ALDH1L1 ALDH2 ALDH3B2 ALG10 ALG10B ALOXE3 ALPI AMFR AMN1 AMOTL1 AMOTL2 AMZ1 ANAPC5 ANGEL1 ANGPT1 ANGPTL2 ANK1 ANKFN1 ANKK1 ANKRD13A ANKRD17 ANKRD2 ANKRD35 ANKRD37 ANKRD46 ANKRD55 ANKS1B ANO1 ANO10 ANO3 ANO6 ANPEP ANXA2 ANXA9 AOPEP AP1AR AP1B1 AP2S1 AP3D1 AP3S2 AP5B1 APBB2 APPL2 AQP7 AQP9 AR ARAP2 ARC ARFGAP2 ARFGEF2 ARHGAP15 ARHGAP27 ARHGAP35 ARHGAP40 ARHGAP8 ARHGEF10L ARHGEF12 ARHGEF18 ARHGEF26 ARHGEF28 ARHGEF37 ARID3A ARID5B ARL14EP ARL3 ARL4A ARL5C ARLN ARMC12 ARMCX4 ARNT ARRB1 ARSG ARSJ ASAP1 ASB1 ASB13 ASB2 ASCL2 ASTN2 ATF1 ATF3 ATG12 ATG13 ATIC ATP11B ATP2A2 ATP5MC2 ATP6AP2 ATP6V0C ATP6V1D ATP8A2 ATP8B1 ATP9B ATRIP ATXN1 ATXN7L1 ATXN7L3B AUH AURKAIP1 AUTS2 AVEN AXDND1 B3GNT5 B4GALNT2 B4GALT7 BACE1 BAG3 BAHCC1 BAIAP2 BAIAP2L1 BANK1 BANP BARHL1 BATF BAZ1A BAZ2A BCAN BCAS2 BCAS4 BCHE BCL11B BCL2A1 BCL3 BCL6 BCL7A BCL9L BCOR BDH1 BECN1 BFSP1 BICD1 BICRA BLCAP BLTP2 BLVRA BMERB1 BMF BMPER BNIP1 BOD1 BRD2 BRI3 BRI3BP BRINP3 BRWD1 BSG BTBD3 BTRC BUB1B BUD23 BZW2 C14orf132 C14orf180 C16orf86 C19orf33 C19orf81 C1QL3 C1QTNF1 C1QTNF3 C1QTNF6 C1orf198 C20orf144 C2CD2 C4orf33 C4orf51 C5AR2 C6orf132 C7orf25 CA1 CA12 CA13 CABLES1 CACNA1D CACNA1I CACNA2D1 CACNG4 CADM1 CALCOCO2 CALM1 CALML5 CAMK1G CAMK2N1 CAMKK1 CAP2 CAPN11 CAPN12 CAPN8 CAPN9 CAPSL CARD10 CARD11 CARD14 CARD8 CARMIL1 CASP12 CASP7 CASQ2 CAST CASTOR1 CASZ1 CAV2 CBFA2T3 CBR4 CBX4 CBX7 CCDC190 CCDC196 CCDC3 CCDC57 CCDC6 CCDC80 CCDC85C CCDC88C CCDC9B CCL28 CCL5 CCND1 CCND3 CCNG2 CCNH CCNL1 CCR2 CCR6 CCR7 CCSER1 CCT8L2 CD101 CD180 CD22 CD276 CD36 CD46 CD47 CD55 CD82 CD9 CD99L2 CDC42 CDC42EP4 CDC42SE1 CDCA4 CDCA7L CDH17 CDH18 CDH4 CDH5 CDH6 CDH9 CDHR3 CDK1 CDK10 CDK5RAP2 CDKL3 CDKL4 CDKN2B CDS1 CDYL2 CEACAM16 CEACAM3 CEBPA CEBPD CECR2 CELSR1 CEMIP2 CENPF CENPP CEP131 CEP135 CERKL CERS5 CES5A CFAP206 CFAP45 CFAP74 CFAP99 CGN CHCHD5 CHD3 CHD6 CHD9 CHGA CHKA CHL1 CHMP6 CHPT1 CHRM5 CHRNA9 CHRNB1 CHST11 CHSY1 CILP2 CIMAP2 CIP2A CIPC CIROZ CISD3 CISH CITED1 CITED4 CLDN14 CLDN25 CLDN3 CLDN4 CLDN9 CLEC3A CLIC3 CLIC5 CLK3 CLK4 CLMB CLMN CLMP CLSTN2 CLUH CLVS1 CLYBL CMKLR1 CMTM6 CMTM7 CMTR2 CMYA5 CNIH3 CNKSR2 CNKSR3 CNN1 CNOT7 CNP COA1 COBL COL27A1 COL2A1 COMT COMTD1 COPS7B COPS8 COQ8A CORO2A COX19 COX7A2L CPA4 CPAMD8 CPB2 CPEB4 CPHXL CPLX2 CPNE3 CPNE5 CPQ CPSF6 CPT1A CPXM1 CRABP2 CRACDL CRB1 CRB2 CREB3L2 CRIM1 CRIP2 CRIP3 CRISPLD2 CRKL CRTAC1 CRTC3 CRY1 CRYBB2 CSMD1 CSMD3 CSNK1G1 CSNK2A3 CSPG4 CSRNP1 CSRNP3 CST6 CST7 CTAG2 CTAGE1 CTBP1 CTBP2 CTCF CTF1 CTNNB1 CTNND1 CTPS1 CTR9 CTSD CTSH CUEDC1 CUL2 CUX1 CWH43 CXCR1 CXXC5 CYB561 CYB5D2 CYP1B1 CYP24A1 CYP2A13 CYP2B6 CYP2C9 CYP2J2 CYP4F8 CYRIA CYTH2 CYYR1 DAAM1 DAB2IP DACH1 DAGLA DAPL1 DAZAP1 DCAF10 DCAF15 DCAF4L2 DCAKD DCC DCDC1 DCLK2 DCN DCP2 DCTPP1 DDIT4 DDX10 DDX18 DDX28 DDX41 DDX42 DECR1 DEFB112 DEFB127 DEGS1 DEGS2 DGKB DGKZ DHRS3 DHRS9 DHX15 DHX35 DHX36 DHX58 DICER1 DIP2C DIPK2A DLG1 DLG2 DLG5 DLGAP4 DLK1 DMXL1 DNAH11 DNAH14 DNAI1 DNAL1 DNAL4 DNM1L DOCK1 DOCK10 DOP1B DPEP1 DPP10 DPYS DRAM1 DRAP1 DRD1 DRD5 DRGX DSCAML1 DSPP DST DSTN DTD2 DTNBP1 DUSP15 DUSP5 DUSP6 DYRK1A DYSF DZANK1 DZIP1 E2F6 EBNA1BP2 ECE1 ECH1 ECHDC3 ECT2L EDARADD EDEM3 EDIL3 EDN1 EDN2 EEA1 EEF1A1 EEF2K EEIG1 EFCAB14 EFCAB9 EFEMP1 EFHD2 EFNA1 EFNA3 EFNB2 EGLN3 EGR2 EGR3 EHD1 EHF EID1 EIF1 EIF2B5 EIF4A2 EIF5B ELAPOR1 ELAPOR2 ELF1 ELF3 ELF5 ELMOD3 EMP2 EMX1 ENPP2 ENTPD3 ENTPD6 EPB41L1 EPB41L4B EPHA5 EPHA6 EPHA7 EPHB1 EPHB3 EPS15L1 EPS8 ERBB2 ERBB3 ERH ERICH3 ESR1 ESRP1 ETF1 ETFA ETNPPL ETV7 EVA1A EVPL EXD1 EXO1 EXOC2 EXPH5 EXT2 EYA2 EYA4 EZR F11R F2 F8 FABP3 FABP6 FADD FADS3 FAF1 FAH FAIM2 FAM107B FAM110A FAM110C FAM124B FAM133B FAM13C FAM151B FAM171A1 FAM174A FAM174B FAM181B FAM184B FAM193A FAM20B FAM222A FAM241A FAM25A FAM3B FAM8A1 FAM9C FASN FAT1 FAT3 FAXDC2 FBLN2 FBN2 FBP1 FBRS FBRSL1 FBXO32 FBXO33 FBXW11 FCHO2 FCRLB FEM1A FEM1B FERMT1 FGD3 FGF20 FGF3 FGF7 FGFR2 FHIT FHL2 FKBP4 FKBP6 FLRT2 FLVCR2 FMN1 FMOD FNDC3B FOS FOXA1 FOXC1 FOXH1 FOXK1 FOXN1 FOXN4 FOXO6 FOXP1 FPR3 FRMD4A FRMD4B FRRS1 FRS2 FRS3 FSCB FSD1L FST FTO FUBP3 FUS FUT9 FZD2 GABBR2 GABRB3 GADD45B GALNT10 GALNT17 GALNT4 GALNT5 GALNT9 GAN GAPVD1 GAREM1 GARIN2 GAS7 GATA3 GATA4 GATAD2A GATB GATM GBA1 GBA3 GBE1 GCLC GCM1 GET4 GFRA4 GGA1 GGCT GHITM GHR GHSR GINS3 GLIS3 GLRA2 GLRX2 GLS GLUD1 GLUL GMFB GNA14 GNAS GNGT2 GOLIM4 GOLPH3 GORAB GOT1 GPAT3 GPC6 GPM6A GPR137B GPR142 GPR156 GPR179 GPR22 GPR26 GPR37L1 GPR6 GPR65 GPR68 GPR78 GPR87 GPRC5A GRAMD1A GRB10 GRB14 GREB1 GREB1L GREM2 GRHL1 GRHL2 GRIA3 GRID2 GRIFIN GRIK3 GRIK4 GRIN3A GRPEL2 GSE1 GSG1 GSK3B GSTA3 GSTM5 GTF2IRD1 GTF3C3 GUCA2B GUCD1 H1-2 H3-3A H3-4 H3-5 H3C11 H4C4 HABP2 HAPSTR1 HAS3 HAUS1 HBS1L HCK HDAC9 HDC HDHD3 HEBP2 HECTD2 HELZ2 HEMK1 HEMK2 HERC6 HES1 HEXD HEXIM1 HGD HHAT HHLA1 HILPDA HINT1 HIVEP2 HIVEP3 HK1 HLA-C HLA-DOA HLA-DQA1 HMGN4 HMOX2 HNF1B HNRNPA3 HNRNPH3 HOPX HORMAD2 HOXA1 HOXB1 HOXB2 HOXC10 HRAS HRH4 HS6ST3 HSD17B2 HSP90AA1 HSP90AB1 HSPA12A HSPA8 HSPA9 HSPB1 HSPH1 HTR1F HTT HUNK HUWE1 HYCC1 ICE1 ICOS ICOSLG ID1 ID4 IDH2 IER2 IER3 IER5 IER5L IFFO2 IFI27L1 IFI44 IFNB1 IGDCC3 IGF1 IGFBP2 IGFBP4 IGFBP5 IGFN1 IGSF5 IGSF9 IL15 IL19 IL1B IL24 IL27 IL6ST IL7 ILF2 IMPA1 IMPA2 IMPDH1 INHBA INHBB INO80C INO80D INPP4B INSM1 IP6K3 IPMK IPO7 IPPK IQANK1 IQSEC1 IRAG2 IRAK1BP1 IRF2BP2 IRF2BPL IRF4 ISL2 ISYNA1 ITCH ITGA9 ITGB2 ITGB3 ITGB5 ITGB6 ITIH6 ITPA ITPR1 JADE1 JADE3 JAK1 JARID2 JMJD1C JMY JPH2 JUNB JUP KALRN KANK2 KAT14 KATNBL1 KCNA3 KCNC1 KCNC3 KCNE4 KCNH7 KCNH8 KCNJ10 KCNJ11 KCNJ2 KCNK2 KCNK5 KCNK6 KCNK9 KCNMA1 KCNMB3 KCNS3 KCTD10 KCTD11 KCTD15 KCTD3 KCTD6 KDELR2 KDM2A KDM4B KDM6B KEAP1 KHDRBS3 KIAA0232 KIAA1191 KIAA1217 KIAA1549 KIAA1549L KIF11 KIF13B KIF16B KIF4B KIT KITLG KIZ KL KLF10 KLF4 KLF8 KLHL31 KLHL34 KLHL35 KLHL38 KLK12 KMT2A KMT2D KRR1 KRT13 KRT18 KRT19 KRT37 KRT39 KRT73 KRT8 KRT80 KRTAP20-2 KYAT1 LAMA3 LAMA5 LAMB1 LAMP2 LAPTM4A LAPTM4B LARP1 LARP4B LARS2 LBX1 LCMT1 LCOR LCTL LDB2 LDLRAD3 LDLRAP1 LEKR1 LEMD1 LGALS2 LGALS3 LGI1 LGR6 LIMCH1 LIMK2 LIMS1 LINGO1 LLGL2 LMAN1L LMNB1 LMOD3 LMX1B LNPEP LOC102724652 LPP LRATD2 LRIF1 LRIG3 LRMDA LRP2BP LRP5 LRPPRC LRRC18 LRRC24 LRRC31 LRRC37A3 LRRC58 LRRC59 LRRC70 LRRC74B LRRC8D LRRC8E LRRC9 LRRN1 LRRN3 LSM14A LSM3 LTBP1 LTO1 LUZP2 LYLDT1 LYPD1 LYPD3 LYPD6 LYRM1 LYRM9 LYST LYZL1 MACF1 MACO1 MACROD1 MACROD2 MAF MAFA MAFB MAGEB17 MAGEB2 MAGI3 MANBAL MANEAL MAOA MAOB MAP2 MAP3K14 MAP3K7 MAP3K8 MAP6D1 MAPK10 MAPK11 MAPK13 MAPK8IP3 MARCHF10 MARK2 MAST4 MATCAP2 MAVS MAX MB MCAT MCCC1 MCCC2 MCF2L MCHR1 MCM5 MCUB MDFI MDGA2 MECOM MED13 MED13L MED23 MEIS2 MERTK MESP2 METRNL METTL18 METTL4 MEX3A MFSD2A MGAT1 MGAT3 MGAT4C MGST1 MGST2 MICAL2 MICALL1 MICALL2 MICB MID1 MIDEAS MIF MINDY3 MINDY4B MLEC MLLT1 MLLT6 MLXIP MMD MME MMP17 MOBP MOCS1 MORF4L1 MORF4L2 MPHOSPH6 MPO MPP7 MPPED2 MREG MRFAP1 MRPL38 MRPL48 MRPS10 MRPS23 MRTFB MS4A15 MS4A7 MSI2 MSLN MSMB MSX2 MT2A MTA3 MTERF1 MTMR1 MTMR12 MTSS2 MTUS1 MUC19 MUC22 MYB MYCBP2 MYEOV MYL9 MYO18A MYO1B MYO3B MYOF MYOG MYORG MYOZ2 MYOZ3 MYRFL MYRIP MYZAP NAA40 NAALADL2 NACA2 NAIF1 NANS NAP1L4 NAP1L5 NASP NAT2 NAT9 NAV2 NBPF15 NCAM2 NCF2 NCKAP5 NCKAP5L NCMAP NCOR2 NDUFB9 NDUFC1 NECTIN1 NECTIN4 NEDD9 NEGR1 NEK10 NELL2 NENF NET1 NFIA NFIC NFKB2 NFKBIZ NHLRC1 NHLRC2 NHSL3 NIBAN1 NIBAN2 NKAIN1 NKAIN2 NKX2-4 NLN NLRX1 NMNAT1 NMUR2 NOD2 NOL11 NOTCH3 NOVA1 NOX4 NOXRED1 NPAS2 NPBWR1 NPDC1 NPSR1 NPW NPY NPY5R NR2C1 NR2F2 NR5A1 NR5A2 NR6A1 NRIP1 NRXN1 NRXN2 NRXN3 NSG2 NTM NTN1 NTPCR NTRK2 NTRK3 NTSR2 NUDT14 NUDT19 NUP85 NUPR1 NUPR2 NXNL2 NYAP2 OAZ2 OC90 ODAM ODAPH ODF1 ODF2 OGDHL OLFML3 OPCML OPHN1 OR1F1 OR1I1 OR1M1 OR4A5 OR4C12 OR4C3 OR6B3 ORMDL3 OSBPL1A OSBPL2 OSBPL3 OSBPL9 OSGIN1 OSTF1 OTOGL OTOL1 OTOR OTUB1 OVOL2 OXR1 OXT P2RX2 P2RX4 P2RY2 PA2G4 PABPC4L PADI3 PADI4 PADI6 PAGR1 PAICS PAK1 PAK2 PAK4 PALLD PAN2 PANK3 PANX1 PAPPA2 PARD6B PARP16 PARP6 PARP8 PATL2 PATZ1 PAX1 PBX1 PCDH1 PCMTD2 PCNT PCP4 PCSK2 PCSK6 PCSK7 PCYT1A PDCD2 PDCD6IP PDE1C PDE6B PDE8B PDGFB PDHB PDHX PDLIM3 PDLIM5 PDLIM7 PDPR PDSS1 PDZK1 PDZRN3 PEDS1-UBE2V1 PELI2 PEX3 PFDN4 PGCKA1 PGLYRP2 PGR PGRMC2 PGS1 PHACTR1 PHF13 PHF14 PHF20 PHLDA1 PHLDA3 PI4K2A PIEZO1 PIGN PIGP PIK3R1 PIM3 PIP PISD PKDCC PKIA PKIB PKNOX2 PKP1 PLA1A PLA2G4A PLA2G4B PLA2G7 PLAAT4 PLD1 PLEKHA7 PLEKHB1 PLEKHF2 PLEKHG5 PLOD2 PLPP3 PLPP7 PLXDC1 PLXDC2 PLXNB2 PMEL PNMT PNPLA7 PNRC2 POC1B POFUT3 POLE POLG POLR2A POLR2D POLR3E POMGNT2 PON3 POP1 POR POU1F1 POU5F2 PPARGC1A PPARGC1B PPDPF PPFIA3 PPFIBP2 PPIF PPL PPM1B PPM1H PPM1K PPP1R37 PPP1R8 PPP1R9A PPP2CA PPP2R2A PPP2R2B PPP2R2C PPP5C PPP6R1 PRAG1 PRDM11 PRDM5 PRDX1 PRDX4 PRELID2 PREP PREX1 PREX2 PRKAG2 PRKCB PRKCD PRKCE PRKCH PRL PRLH PRLHR PRLR PRMT7 PRPF18 PRR11 PRR23E PRR7 PRRC2B PRSS22 PRTFDC1 PSCA PSD4 PSG9 PSMA6 PSMD1 PSMG4 PSPC1 PSRC1 PTEN PTGDR2 PTGES PTGFRN PTK2 PTPN1 PTPRD PTPRF PTPRO PTS PTX3 PUM2 PUS7L PWP2 PWWP2B PXDC1 PXDN PXDNL PXMP4 PXN QTGAL RAB11A RAB11FIP1 RAB11FIP4 RAB15 RAB18 RAB28 RAB30 RAB31 RAB37 RAB38 RAB3GAP2 RAB6C RAB7A RAB8A RABEP1 RAD23B RAD51B RAD52 RAF1 RAG2 RALB RALGPS2 RALY RAN RANBP1 RANBP9 RAP2C RAPGEF1 RAPGEF4 RAPGEFL1 RARA RASEF RASGRF1 RASGRP1 RASL11B RASSF7 RBBP8 RBBP8NL RBFOX1 RBM11 RBM47 RBMS1 RBMS2 RCC2 RCOR1 RCOR3 RD3 REEP5 REG4 RERE RERG RESF1 RETREG1 RETREG3 REV1 RFTN2 RFX1 RGL2 RGS14 RGS18 RGS22 RGS3 RGS5 RGS6 RGS9 RHBDL2 RHO RHOB RHOD RHOF RHOH RHOV RHPN1 RIIAD1 RIN2 RIOK2 RIPOR3 RLF RMI2 RMND5B RNF112 RNF114 RNF130 RNF133 RNF207 RNF222 RNF223 RNF224 RNLS ROBO1 ROBO2 ROR1 RORA RPEL1 RPH3AL RPL37 RPLP1 RPS6KA4 RPS6KL1 RPS7 RPSA2 RPTOR RRAS RRAS2 RREB1 RRP15 RRP7A RS1 RTL10 RTN1 RTN4 RUNDC1 RUNX2 RUSC2 RWDD1 RWDD2B RXRA S100A10 S100A11 S100A16 S100A9 S100G S1PR3 SAC3D1 SACK1A SAMD11 SAMD4A SASH1 SATB1 SBNO2 SC5D SCAMP4 SCARB1 SCGB1A1 SCGB3A1 SCIN SCNN1A SCOC SDC1 SDC4 SDE2 SEC14L6 SEC61G SEC63 SEL1L SELENON SEMA3C SEMA3D SEMA3E SEMA3F SEMA6D SEPTIN9 SERBP1 SERGEF SERPINA1 SERPINA6 SERPINF1 SERPINI1 SETMAR SFMBT1 SGCD SGK3 SGMS1 SGMS2 SGSM2 SGSM3 SH2D4A SH2D4B SH2D6 SH2D7 SH3BGR SH3BP2 SH3GL1 SH3GLB1 SH3GLB2 SH3RF2 SHANK2 SHC2 SHISA2 SHISA9 SHROOM2 SIAH2 SIGLEC15 SIGLEC5 SIL1 SIM2 SINHCAF SIPA1L1 SIPA1L3 SIRT4 SKA1 SKIL SLC10A2 SLC11A2 SLC12A3 SLC12A7 SLC13A2 SLC13A5 SLC14A2 SLC15A3 SLC19A1 SLC19A2 SLC19A3 SLC1A2 SLC1A3 SLC20A2 SLC22A23 SLC22A9 SLC24A3 SLC25A36 SLC25A42 SLC25A45 SLC26A1 SLC26A4 SLC26A6 SLC26A8 SLC28A3 SLC2A4 SLC2A6 SLC31A2 SLC34A1 SLC35A3 SLC35B3 SLC35C1 SLC35D4 SLC35F6 SLC37A1 SLC37A3 SLC38A1 SLC39A13 SLC3A2 SLC40A1 SLC44A1 SLC44A2 SLC46A3 SLC47A1 SLC60A1 SLC60A2 SLC61A1 SLC66A3 SLC6A15 SLC6A6 SLC6A9 SLC75A1 SLC7A13 SLC7A2 SLC7A5 SLC9A2 SLC9A7 SLCO2A1 SLCO3A1 SLCO4C1 SLF2 SLITRK6 SLTM SLX4IP SMAD3 SMAD7 SMAGP SMARCA2 SMARCA4 SMARCD2 SMARCE1 SMCO3 SMIM29 SMIM30 SMIM5 SMPD3 SMS SMYD2 SNAI3 SNAP29 SNAPC3 SNRPE SNTB1 SNTG1 SNX10 SNX16 SNX18 SNX24 SNX29 SNX30 SNX8 SOCS2 SORBS2 SORL1 SOWAHB SOWAHC SOX1 SOX8 SP1 SP3 SP6 SP8 SPAG17 SPANXN4 SPATA13 SPATA4 SPATS1 SPATS2L SPDEF SPECC1L SPEF2 SPIN1 SPIN4 SPINK14 SPINK4 SPINK7 SPIRE2 SPMIP3 SPNS2 SPOCD1 SPOCK3 SPOPL SPPL2A SPRED2 SPRR2F SPTBN2 SQOR SRC SRCIN1 SRD5A3 SREBF2 SRFBP1 SRL SRP9 SRSF10 SSBP2 SSH3 SSR3 SSTR2 ST18 ST3GAL1 ST3GAL4 ST6GAL1 ST8SIA2 ST8SIA4 ST8SIA6 STAM2 STARD13 STAT3 STAT5B STC1 STC2 STK11 STK24 STK32B STK39 STMND1 STPG4 STRADA STS STX16 STX18 STX1B SUB1 SUCNR1 SULT2B1 SUMO3 SUSD2 SVIL SVOP SWI5 SYCP2 SYNDIG1 SYNE2 SYNE3 SYNJ2 SYPL1 SYT12 SYT17 SYT4 SYT8 SYTL3 TAC4 TACC2 TACC3 TACR1 TACR3 TACSTD2 TAF1B TAFA2 TAFA4 TAOK3 TARBP1 TAS2R40 TASOR TASP1 TAT TBC1D16 TBC1D32 TBC1D5 TBC1D9 TBL1X TBX5 TCEA3 TCF12 TCF3 TCIM TEAD1 TEAD3 TENM4 TENT2 TENT5B TESC TESK2 TESMIN TET2 TEX14 TEX36 TFAP2A TFAP2C TFCP2L1 TFF1 TFF2 TGFA TGFBI TGIF2 TGM2 TGM3 TH THADA THAP11 THBS1 THOC5 THSD4 THSD7A TIAM1 TIMP4 TIPARP TJP1 TKTL2 TLCD5 TLE3 TLR4 TLR9 TM2D3 TM9SF2 TM9SF3 TMCC1 TMCO5A TMED3 TMEM106C TMEM120B TMEM132E TMEM134 TMEM135 TMEM161B TMEM181 TMEM184A TMEM186 TMEM196 TMEM205 TMEM210 TMEM229B TMEM242 TMEM254 TMEM266 TMEM267 TMEM270 TMEM41A TMEM63A TMEM63B TMEM86A TMEM87A TMEM97 TMOD4 TMPRSS11A TMPRSS13 TMPRSS2 TMPRSS4 TMPRSS5 TMSB4X TMTC1 TMTC2 TNFSF11 TNFSF8 TNK2 TNNC2 TNR TNS3 TOB1 TOB2 TOMM34 TOMM6 TONSL TP53I11 TP63 TP73 TPBG TPD52L1 TPM1 TPM3 TPPP3 TPRG1 TPSG1 TRABD2B TRAF4 TRAM2 TRAPPC8 TRHR TRIAP1 TRIB1 TRIB3 TRIL TRIM37 TRIM46 TRIM52 TRIM55 TRIM62 TRIM67 TRIM69 TRIM71 TRIM8 TRIP4 TRMU TRNT1 TRPC7 TRPM2 TRPS1 TSC1 TSKU TSLIG3B TSPAN15 TSPAN33 TSPAN9 TSPYL5 TSR2 TSTD1 TTBK2 TTC23L TTC39A TTC39B TTC9 TTI1 TTLL11 TUBA3E TUBB8 TUBGCP3 TUFT1 TWSG1 TXN2 TXNDC2 U2SURP UBALD1 UBALD2 UBAP2 UBE2D2 UBE2F UBE2I UBIAD1 UBP1 UBTF UCK1 UCKL1 UCP3 UFL1 UGCG UGT8 UHRF1 ULK1 ULK3 UMODL1 UNC13B UNC13C UNC13D UNC5D UNKL UQCR10 USB1 USP11 USP25 USP31 USP35 USP43 USP54 USP7 UTP23 UTRN UXS1 VASH1 VASN VAT1L VAV2 VAV3 VCAN VDAC1 VEGFC VGLL4 VHL VIPAS39 VIPR1 VLDLR VOPP1 VPS26A VPS26C VPS37B VPS37C VPS51 VRK2 VSIG10 VSTM2L VTCN1 VWA2 VWA8 VWC2L VXN WAPL WAS WASF3 WBP1L WDFY2 WDR45B WDR5 WDR64 WDR70 WDR74 WDR75 WEE1 WFDC12 WFDC2 WFIKKN2 WHRN WNK1 WNT11 WNT3 WNT5A WNT7B WSB1 WSCD2 WTIP WWC1 WWC2 WWC3 WWOX XBP1 XCL1 XCR1 XPNPEP1 XPO4 XRCC3 XYLT1 XYLT2 YBEY YIPF5 YLPM1 ZBTB16 ZBTB20 ZBTB37 ZBTB40 ZBTB42 ZBTB43 ZBTB5 ZBTB7A ZBTB7B ZBTB7C ZC3H4 ZCCHC4 ZDHHC20 ZDHHC23 ZDHHC24 ZDHHC7 ZEB1 ZFAND3 ZFAT ZFHX3 ZFP36L1 ZFR ZFTRAF1 ZFYVE21 ZHX2 ZMAT4 ZMIZ1 ZMIZ2 ZMYND8 ZNF107 ZNF182 ZNF184 ZNF185 ZNF214 ZNF26 ZNF276 ZNF281 ZNF316 ZNF33A ZNF341 ZNF350 ZNF365 ZNF385A ZNF385B ZNF398 ZNF44 ZNF469 ZNF485 ZNF507 ZNF512 ZNF525 ZNF532 ZNF536 ZNF541 ZNF587 ZNF605 ZNF609 ZNF619 ZNF621 ZNF648 ZNF664 ZNF692 ZNF704 ZNF710 ZNF722 ZNF750 ZNF76 ZNF77 ZNF770 ZNF91 ZNRF1 ZPBP ZSWIM1 ZSWIM2 ZWILCH ZWINT ZXDC ZYG11A
Column: aaz7249_Data_file_S2.xlsx-duplicate_genes_kept-RING1B_45_E2
Caption: aaz7249_Data_file_S2.xlsx

Genes (129): ABCC3 ADCY8 ADCY9 AGBL1 ARFGEF1 ARL4A ARL6 ASAH2B ATP6V1C1 BANF2 BICC1 C12orf56 CACNA1E CATSPERB CCDC179 CENPE CEP128 CHMP4C CHST12 CLPB CNIH3 COL22A1 CPA3 CPB1 CTSD CYP2B6 DAAM1 DLGAP4 DOK7 DSCAML1 DST E2F6 EIF4B EMB ENTREP2 EPHA3 EPHB1 ESRRB EXPH5 FGFR3 FLRT2 FNDC3B GALNT4 GATA4 GOLM2 GPHN GPR149 GPR151 GRM5 GYG1 HDAC9 HMCN1 IGFBP4 IL20RB INHBA ISL1 ITGA8 KCNK1 KCTD3 KIF2A KRT37 LLPH LMX1A MAML2 MAP3K9 METTL15 MICAL2 MKRN2 MNS1 MUSK NACA2 NELFB NENF NREP NRXN3 NT5DC3 OASL ONECUT1 OPRK1 OTOGL P2RY1 PARD6B PCNP PDCD6IP PDE4D PDZRN4 PFDN4 PHACTR1 PHTF2 PLPPR1 PLXNA4 POU2AF2 PRAC1 PRDM14 PREX1 PRMT3 RARA RASGEF1C RASGRP1 RIMS2 RNF2 RPL22 SERPINC1 SHISA9 SLC22A8 SLC25A3 SNX7 SPIDR SPINK4 ST6GAL1 TBC1D15 TBC1D8 TCP10L TFAP2C TLR4 TNFSF4 TPPP TRPV3 TSPAN18 TTLL11 TXN TXNDC8 UBTF WDR24 ZNF207 ZNF391 ZNF469 ZPLD1 ZWINT
Column: aaz7249_Data_file_S2.xlsx-duplicate_genes_kept-RING1B_8h_E2
Caption: aaz7249_Data_file_S2.xlsx

Genes (1264): A4GALT ABAT ABCA12 ABCA3 ABCA4 ABCC11 ABHD11 ABHD14B ABHD17C ABI3BP ABR ABTB2 ABTB3 ACER1 ACOT11 ACOT4 ACOT6 ACOX3 ACTL7B ACTN4 ACTR6 ADAM19 ADAMTSL3 ADAMTSL5 ADAT3 ADCY8 ADCY9 ADGRG1 ADGRL1 ADGRL4 ADRA2A AFDN AFF3 AGA AGR3 AHNAK AIF1L AKT1 ALCAM ALDH2 ALDH3B1 ALDH3B2 ALDOA ALK ALX1 ALX4 AMFR AMN1 AMZ1 ANGPT1 ANGPTL2 ANKFN1 ANKRD35 ANKRD46 ANKS1B ANO4 ANO5 ANO6 ANPEP ANXA9 AP1B1 AP3D1 APBB2 AQP11 AQP7 ARAP2 AREG ARHGAP35 ARHGAP40 ARHGAP8 ARHGEF10L ARHGEF19 ARHGEF26 ARID3A ARID5B ARL3 ARRB1 ASAP1 ASCL2 ASTN2 ATF3 ATP1A1 ATP8A2 ATP8B1 ATP9B ATRAID ATXN7L1 ATXN7L3B AURKAIP1 B3GNT2 B3GNT3 B3GNT5 BABAM1 BAHCC1 BAIAP2 BANP BCAS4 BCHE BCL11B BCL3 BCL6 BCL7A BCOR BFSP1 BHLHE40 BICDL1 BLTP2 BLVRA BMF BMPER BNIP3L BSG BSND BZW2 C14orf132 C15orf62 C19orf33 C1orf198 C20orf144 C2CD2 C5AR2 C5orf46 C6orf132 C7orf25 C9orf152 CA12 CABLES1 CACNA1D CACNG4 CADM1 CALM1 CALML5 CAMK1G CAMSAP3 CAP2 CAPG CAPN11 CAPN9 CAST CBLC CBR4 CBX7 CCDC12 CCDC59 CCDC85C CCDC9B CCL5 CCND1 CCNDBP1 CCNF CCR2 CCR6 CCR7 CCSER2 CCT6B CD101 CD180 CD22 CD276 CD36 CD46 CD47 CD55 CD79B CD82 CD9 CDC42 CDC42EP4 CDC42SE1 CDCA4 CDH18 CDH7 CDK5RAP2 CDK6 CDKN3 CDS1 CEBPA CELSR1 CENPU CEP135 CEP164 CEP170 CES5A CFAP45 CFAP74 CGN CHCHD5 CHD3 CHD5 CHD9 CHI3L2 CHKA CHL1 CHPT1 CHRNA4 CHSY1 CIITA CIPC CIROZ CISD3 CISH CIT CITED4 CLDN14 CLDN3 CLDN4 CLDN9 CLEC2D CLIP1 CLMB CLPSL1 CLSTN2 CMTM7 CNBP CNOT8 CNP COBL COL2A1 COMT COMTD1 COPRS COPS7B COPS8 COQ8A CORO2B CPA4 CPAMD8 CPB2 CPEB4 CPHXL CPLX1 CPLX3 CPNE3 CPQ CPT1A CPXM1 CRABP2 CRACDL CRACR2B CRB2 CREB3L2 CRIP2 CRKL CRTC3 CRYBG2 CSMD1 CST6 CTAG2 CTAGE1 CTBP1 CTF1 CTNNA3 CTNNB1 CTNND1 CTNND2 CTPS1 CTSD CTSH CUEDC1 CUX1 CWH43 CXCL12 CXXC5 CYB5D2 CYP1B1 CYP2B6 CYP2J2 CYTH2 DAAM1 DAB2IP DAG1 DAGLA DCAF10 DCN DDAH2 DDB2 DDX41 DEGS2 DENND2A DESI2 DGKZ DICER1 DIP2B DIPK2A DLG1 DLG2 DLG5 DLK1 DNAI1 DNAJC5B DNASE1 DNM1L DOCK1 DOK5 DOP1B DPY19L4 DPYS DRAM1 DRAP1 DRGX DSP DSTN DSTYK DTD2 DUSP1 DUSP5 DUSP6 DUSP8 DYRK1A E2F3 E2F6 E4F1 ECE1 ECH1 ECHDC3 EDARADD EDN1 EDN3 EEIG1 EFCAB14 EFEMP1 EFEMP2 EFNA1 EFNA3 EFS EGR3 EHD2 EHF EIF1 EIF2B5 ELAPOR1 ELF3 EMP2 ENPP2 EPAS1 EPB41L4B EPC2 EPHA6 EPN3 EPS15L1 EPS8 EPSTI1 ERBB2 ERBB3 ERCC4 ERG ERICH3 ERO1B ESR1 ESYT2 ETF1 ETFA EVA1A EVPL EVPLL EXO1 EXOC2 F11R FADD FAM110A FAM110C FAM124B FAM133B FAM13C FAM151B FAM174A FAM181B FAM184B FAM9C FASN FAT3 FBP1 FBRS FCHO2 FEM1A FGD3 FGFR2 FHL2 FIGN FILIP1L FKBP2 FKBP4 FMN1 FOLR1 FOS FOXA1 FOXC1 FOXI3 FOXJ1 FOXN1 FOXO6 FOXP1 FRA10AC1 FRAT2 FRS2 FSCB FTO FUBP3 FZD10 FZD2 GAB2 GABRG2 GADD45B GALNT4 GALNT9 GAN GAREM1 GAS6 GATA2 GATA4 GATAD2A GATM GBA1 GBA3 GCFC2 GCLC GDAP1 GET4 GFOD1 GHR GJA4 GLI3 GLUL GML GNA14 GNAS GNAT1 GNE GNGT2 GOLIM4 GPAT3 GPC5 GPC6 GPR137B GPR179 GPR37L1 GPR68 GPR78 GRB10 GRB14 GRB7 GREB1 GREB1L GRHL1 GRHL2 GRIA3 GRIK3 GRIK4 GSE1 GSG1 GSK3B GSTM5 GTF2H4 GTF2I H3-3A H3-4 H3-5 HABP2 HAP1 HCK HDAC9 HDHD3 HEBP2 HECTD2 HEMK2 HES1 HEXD HGD HHAT HILPDA HIVEP2 HIVEP3 HK1 HLA-DRA HMGB1 HNF1B HNRNPA3 HOOK3 HPN HS3ST6 HS6ST3 HSP90AB1 HSPA9 HSPB1 HSPG2 HTR1F HTT HUWE1 HYCC1 ID1 IER2 IER3 IER5 IER5L IFFO2 IFITM10 IGDCC3 IGF1 IGF1R IGF2BP3 IGFBP4 IGHMBP2 IGSF5 IGSF9 IKZF1 IL19 ILF2 INAVA INF2 INMT INO80C INO80D INPP4B INSM1 INTS1 IP6K3 IPMK IQANK1 IQCE IQSEC1 IRAK1BP1 IRF2BPL IRX4 ISYNA1 ITGA9 ITIH6 JAK1 JPH2 JRK JUP KALRN KAT6A KBTBD4 KCNC3 KCNH5 KCNH8 KCNJ2 KCNK5 KCNS3 KCTD11 KCTD15 KCTD2 KCTD3 KCTD6 KDM2A KDM4B KEAP1 KHDRBS3 KIAA0232 KIAA1586 KIF13B KIF17 KIF4B KIF5B KIFC2 KITLG KLF10 KLF13 KLHL31 KLLN KMT2A KMT5C KNL1 KRR1 KRT18 KRT19 KRT37 KRT39 KRT8 KRT80 LAMA3 LAMB1 LAMP1 LAPTM4A LARP1 LGALS3 LGALS8 LHFPL2 LIFR LIMK2 LIMS1 LITAF LMAN1L LMNTD1 LMO1 LMX1B LONP2 LPP LRFN5 LRIF1 LRIG3 LRP2 LRP2BP LRRC75B LRRN1 LRRN3 LSM3 LTA4H LTBP1 LTBP4 LY96 LYPD3 LYZL1 MACROD1 MAFA MAFB MAGI3 MAL MAP3K7 MAP6D1 MAPK10 MAPK13 MAPKAP1 MARCHF10 MARCHF8 MAT2B MAZ MB MCCC2 MCF2L MCHR1 MCM10 MCM5 MCUR1 MDGA1 MED13L MEF2A MESP1 MESP2 METRNL METTL4 MEX3B MFSD2A MGA MGAT3 MGAT4C MGLL MICAL2 MICB MIDEAS MIF MIGA2 MLLT6 MLN MMD MMP17 MOCS1 MORC3 MORF4L2 MPHOSPH6 MPP7 MPPED2 MREG MRPL16 MRPL48 MRPS34 MS4A15 MS4A7 MS4A8 MSI1 MSL1 MSMB MTA3 MTERF1 MTERF2 MTF2 MTNR1B MTURN MUC2 MVK MYLK3 MYO6 MYOF MYORG MYRFL MYRIP MYZAP N4BP3 NAALADL2 NAB2 NAIF1 NAP1L4 NARS2 NASP NAT9 NAV2 NCAM2 NCCRP1 NCK2 NCKAP5 NCMAP NCOA3 NDST1 NDST2 NDST4 NECAB2 NECTIN1 NECTIN4 NEK7 NENF NEO1 NFIC NFKB2 NFKBIZ NFYB NHERF2 NHLRC2 NHSL3 NIBAN1 NIBAN2 NIPSNAP1 NKAIN1 NKAIN3 NKPD1 NME1 NMNAT1 NOD2 NOXRED1 NPAS2 NPDC1 NPR3 NPSR1 NPY5R NR2F2 NR5A2 NRIP1 NTM NTN1 NTPCR NUDT8 NUP93 NUPR2 NXNL2 NYAP2 OC90 OCA2 ODAPH ODF1 ODF4 OLFM1 OLFML3 OPCML OPHN1 OR10T2 OR1I1 OR6B3 OSBPL1A OSBPL2 OSGIN1 OSTF1 OTOR OVOL2 P2RX2 P2RY2 P2RY6 PABPC4L PACS1 PADI4 PAK2 PAK4 PANK3 PANX1 PAQR5 PARD6B PARP8 PATZ1 PAX1 PAX2 PAXX PBOV1 PBX1 PCDH1 PCF11 PCLAF PDCD6IP PDE4D PDE4DIP PDE6B PDGFB PDHB PDHX PDPR PDRG1 PDSS1 PDZK1 PEX3 PFDN4 PGCKA1 PGLYRP2 PGR PGRMC2 PGS1 PHACTR1 PHF20 PHF21A PHLDA1 PHLDA3 PHYHIPL PIEZO1 PIK3R1 PIK3R3 PIM3 PIP PKIB PKP1 PLA2G4A PLA2G4F PLAAT2 PLAAT4 PLEKHG4B PLEKHG5 PLOD2 PLPP3 PLPP7 PLXDC1 PNMT PNPLA7 PNPT1 POC1B POFUT3 POLE POLG PON3 POP1 PPARD PPARGC1A PPFIBP2 PPIAL4D PPIF PPL PPM1L PPP1R15B PPP2CA PPP5C PPP6R1 PRAG1 PRDM11 PRDX4 PREX1 PRIMA1 PRKCE PRKCH PRLH PRLR PRMT7 PRR23E PRR5-ARHGAP8 PRSS8 PRTFDC1 PSG9 PSMA6 PSPH PTCH2 PTEN PTGES PTGFRN PTK2 PTPN14 PTPN3 PTPRF PTPRO PTPRS PUS10 PWWP2B PXDC1 PXDN PXDNL RAB11A RAB11FIP1 RAB15 RAB27B RAB30 RAB38 RAB6C RAB7A RABEP1 RAD23B RAD51B RAG2 RAI1 RALGAPA2 RANBP9 RAPGEF4 RAPGEFL1 RARA RASA3 RASEF RASGRP1 RBBP5 RBBP8 RBBP8NL RBM39 RCC1 RCOR3 REC114 REEP2 RERE RERG RETREG3 REV1 RFX1 RGL2 RGS3 RHEB RHO RHOB RHOF RHOV RIIAD1 RIMS1 RIN2 RIN3 RIOK2 RIPOR3 RMND5B RNF133 RNF144B RNF207 RNF223 ROBO2 RPEL1 RPL10A RRAS RREB1 RTN1 RUNX1 RXRA S100A9 S100G S1PR3 SACK1A SASH1 SATB1 SAXO4 SBNO2 SC5D SCAF11 SCD5 SCGB3A1 SCIN SCN2A SCNN1B SCUBE3 SDE2 SDK1 SEC14L6 SEL1L SELENON SEMA3C SEMA3E SEMA4D SEMA6D SENP8 SEPTIN9 SERBP1 SERINC4 SERPINA1 SERPINA6 SERTAD1 SGK3 SGMS1 SGSM2 SGSM3 SH2D4B SH2D6 SH2D7 SH3GLB2 SH3RF2 SHANK2 SHARPIN SHB SIAH2 SIDT2 SIGLEC15 SIGLEC5 SIL1 SIPA1L2 SIPA1L3 SIRT4 SKAP2 SKIL SLC13A2 SLC14A2 SLC15A3 SLC19A1 SLC19A2 SLC1A2 SLC25A33 SLC25A45 SLC26A1 SLC28A3 SLC2A13 SLC2A6 SLC30A1 SLC31A2 SLC35C1 SLC35D4 SLC36A3 SLC37A1 SLC38A4 SLC39A1 SLC39A11 SLC40A1 SLC47A1 SLC48A1 SLC4A8 SLC60A1 SLC6A17 SLC6A6 SLC75A1 SLC7A13 SLITRK1 SLX9 SMAGP SMARCD2 SMARCE1 SMOX SMS SMYD2 SNAI2 SNAP29 SNCAIP SNRK SNX10 SNX24 SORL1 SOWAHB SOX3 SPANXN4 SPDEF SPECC1L SPEF2 SPIDR SPINK14 SPINK4 SPMIP3 SPNS2 SPOCD1 SPOPL SPRED2 SPRR2F SPTBN2 SQOR SRCIN1 SREBF1 SREBF2 SRSF10 SRSF3 SSBP2 ST18 ST3GAL1 ST3GAL2 ST3GAL4 ST6GAL1 ST8SIA6 STARD13 STC2 STK24 STK3 STPG4 STRADA STX16 STXBP6 SULT2B1 SUMO3 SVIL SVOP SWI5 SYCP2 SYNGR1 SYNJ2 SYPL1 SYT4 SYT8 TAC4 TACC2 TACSTD2 TAF1B TAF4 TAGLN2 TAOK3 TAS2R40 TBC1D32 TBX3 TCEA3 TCF12 TCF3 TCIM TEAD3 TEKT5 TENT2 TENT5B TESPA1 TET3 TEX14 TFAP2A TFAP2C TFF1 TGFA TGIF2 TGM3 THBS1 THOC2 THOC5 THSD7A TIAM1 TIPARP TJP1 TJP2 TLCD5 TLE3 TLR9 TM9SF3 TMCC1 TMCO4 TMEM120B TMEM130 TMEM135 TMEM184A TMEM186 TMEM205 TMEM210 TMEM229B TMEM242 TMEM267 TMEM63A TMEM86A TMPRSS13 TMPRSS2 TMTC2 TNFSF8 TNK2 TNNT2 TNS3 TOB1 TOLLIP TOX2 TP63 TP73 TPBG TPD52L1 TPM3 TPPP3 TPRG1 TPSD1 TPSG1 TRAF4 TRHR TRIB1 TRIM24 TRIM46 TRIM55 TRIM67 TRIM69 TRIM9 TRIT1 TRMU TRO TRPC7 TRPS1 TSKU TSPAN15 TSPAN16 TSPAN9 TSPYL5 TTC23L TTC39A TTC6 TTC9 UBE2I UBE2L6 UBIAD1 UCK1 UCN3 UCP3 UFL1 UGCG UHRF1 ULK1 UNC13D UNC5A UNK UPK3B UQCC6 UQCR10 USB1 USP35 USP7 VASN VAV2 VAV3 VCAN VDAC1 VEPH1 VGLL4 VIPR1 VPS26C VPS37C VPS37D VRK2 VWC2L VXN WAPL WBP4 WDFY2 WDR24 WDR45B WDR75 WDSUB1 WFIKKN2 WNK1 WNT7B WT1 WWC1 WWC3 WWOX XBP1 XCL1 XYLT1 XYLT2 YBEY YTHDF3 ZBTB2 ZBTB32 ZBTB37 ZBTB40 ZBTB42 ZBTB7A ZBTB7B ZBTB7C ZDHHC20 ZFHX3 ZFP36L1 ZFYVE21 ZHX2 ZKSCAN2 ZMIZ1 ZMYND8 ZNF184 ZNF281 ZNF296 ZNF316 ZNF341 ZNF385A ZNF385B ZNF44 ZNF440 ZNF485 ZNF525 ZNF532 ZNF552 ZNF648 ZNF692 ZNF704 ZNF710 ZNF722 ZNF750 ZNF76 ZNF764 ZNF77 ZNRF1 ZSWIM1 ZWILCH ZXDC
Column: aaz7249_Data_file_S2.xlsx-duplicate_genes_kept-RING1B_24h_E2
Caption: aaz7249_Data_file_S2.xlsx

Paper: PMC7274770 (part 1 of 2)
